Paper: PMC5390243
Gene lists read by software from the paper's tables and supplementary files (Rummagene). Names were converted to human gene symbols, whatever the organism studied; row order is not kept.

Column: mmc3.xlsx-Table_S2-Table_S2_List_of_primers_used_for_qPCR
Caption: by qPCR, normalizing the expression data using the housekeeping gene RPS29 (see Experimental Procedures) (**Tables S2**)  Table S2. List of Primers Used for qPCR, Related to Figure 4
Genes (68): ACTA2, AFP, ALDH1A1, BMP4, BUB1, CCNA2, CD34, CDC42, CDH1, CDH2, CDK1, CHD1, CHD7, COL1A1, COL2A1, CXCR4, DCN, DCX, DES, DNMT1, DPPA3, DPPA5, DSG2, ESRRB, FGF2, FOXA1, FOXD3, FUT4, GAPDH, GATA1, GATA2, GSC, HAND2, HDAC1, HNF4A, HSPA9, IGF2, IL6ST, KAT5, MESP1, MIXL1, MYBL2, NCAM1, NR5A2, OTX2, PAX6, PDGFRA, PDGFRB, PECAM1, PRDM14, PROM1, RIF1, RPL22, RPS29, RUNX1, RUNX2, SCN1A, SMAD1, SMAD3, SOX15, SOX7, STAT3, TCF3, TCL1A, THAP11, TUBB3, UTF1, ZFP42
